Paper: PMC4945013 (part 4 of 5)
Source: Rummagene, which extracts columns of genes from supplementary tables. Genes are given as human symbols even where the study used another organism, and not in the table's order.

Column: pone.0157937.s007.xlsx-Supp_tableA_csv-Unnamed_26
Genes (1498): PBK, SEZ6L, NGF, ATP1B1, APBA2, MAD1L1, FCGR1A, MICB, CACNB2, AKT1, SGIP1, TGM2, BRAP, CORO1A, MCHR1, HDAC4, DLG1, MYT1L, HLA-DQB1, CRH, RHOA, CD38, ATP7A, DLG2, GABRA6, ZNF480, HAPLN4, IFI44L, CNTF, GH1, LMOD3, GFRA1, SREBF1, TUBGCP5, HTR5A, TNFRSF1B, CTNND1, MOG, NR3C1, SH3KBP1, GDF2, GPR50, NDUFS1, STT3A, DKK1, NOVA1, IL1R1, SCAP, MDGA1, HRH2, PTGFRN, MEGF10, NEUROG1, NFKB1, NRXN3, NETO2, MTMR12, CEACAM21, ZBTB20, CNTN5, HSPA1A, HAPSTR1, CREB1, MAPK3, KCNJ11, OGG1, RIT2, NOVA2, AJAP1, PER2, CHGA, LPL, GRIK4, TSPAN18, HAGH, NRG3, CHRNB3, BACE1, AKAP5, COL25A1, CYP26A1, ALS2CL, ELP3, IL6R, TLR2, CCKBR, SORCS1, ADH1A, C4BPB, NTAN1, CRY2, ADRB2, AIF1L, PTPN5, PRKAG1, CNTN1, ITGA4, AVPR1A, GABRA5, ADH1C, VPS13A, VWF, MBD3, GRIK5, RARA, ABCB1, BAG3, ITGAV, PCDHB11, STH, IDO1, PRKAR2B, PADI4, NUDT6, RBFOX1, CAMK2G, DCC, ATP2B4, ADRA2C, ADH1B, CCDC88A, DGKH, ABAT, TENM4, VIPR2, CRHBP, ESS2, CAMK2A, RGS9, RGS16, COMT, MAPK8IP2, ZNF74, DBP, BMP6, NOP9, GSTZ1, PIK3CA, DKK4, HP, UGDH, PPP2R2B, GADD45A, MAGI2, IGF1R, MAG, HAPLN3, HINT1, LRP1, PCK1, GFRA2, CPVL, PPP3CC, STXBP1, NHLRC2, ACACB, APOL4, DLGAP2, PER1, NXPH2, NPR3, EN1, CYP1A1, GABRG2, TRIM15, GPR137B, CXCL16, PIK3CB, ZEB1, CLINT1, ACSL4, IGF1, BLOC1S5, ATXN3, SRD5A1, ENPP1, GRIN2D, ADH7, TNR, APP, NDUFV2, SLC30A3, SLC39A9, SLIT3, NTRK2, SCN2A, WDR11, HTR3D, SLCO3A1, MYH11, KCNE1, NLGN3, ATAT1, HTR1D, MMP16, AP3M1, FAN1, ARHGEF10, TRANK1, WWC1, IL13, R3HDML, VSNL1, LRPAP1, TACC2, CD14, KLF5, EIF2AK4, CTSD, PIK3C2A, ZC3H13, CREM, GSTT2, MAPKAPK3, DCDC2, ITIH3, PRKAR2A, MECP2, COL21A1, SLC12A2, ADORA2A, RLN3, GRIN2A, ACSL6, PCDHA3, ADCY8, CR1, CARTPT, ESR1, UBC, PNPO, ACAN, SEMA6C, BMAL2, CCDC60, CHRM2, GALR3, CHL1, EGR2, NBEAL2, PAICS, PSMD9, NUMB, PLA2G1B, DNMT1, GLP1R, CD46, RIMS1, HAPLN1, GRIA2, ESCO2, GCLM, SLC6A12, IL1RN, GSK3B, PRKAA1, MAOB, CNNM2, MGAT1, NR4A3, NPTN, ATF4, JAG2, STAC, MDM2, MC5R, GAS2L1, DRD1, AKAP9, MAPK4, KMO, SULT4A1, GABBR1, ATXN2, NCAM2, ELAVL2, TIMP3, MMP9, TRPM1, CSPG5, ASCL1, PRPF6, OR2T2, DAB1, ADSS2, SHMT1, CCR3, EPOR, MAP1A, HOMER2, LIF, CRHR1, DGCR6, RPGRIP1L, NR4A2, MTNR1B, GNPAT, IGF2, YWHAH, DRD3, DSP, PEMT, TRAF1, MTTP, LSAMP, GLO1, LIN7B, TENT5A, PHGDH, STAB1, MYO5B, GNB3, XRCC1, PRLR, ARID5A, DDR1, ASTN1, IL18, IL4, VEGFA, ENTPD4, GRID2, SIGMAR1, KCNN3, PBRM1, PIK3C3, ADRA2B, GRN, C1QA, KIAA0319, PTGS1, SLC18A2, HLA-C, PDE4D, CGNL1, PPARD, ARHGEF11, PTPRF, CDC42SE2, KCNE2, B3GAT1, ARHGEF19, ACTN2, NSF, TF, XRCC4, SLC23A3, ITIH4, SULT6B1, WNT7A, RARB, SHANK1, TBP, DPYSL2, CFAP43, GLUL, ROBO2, ALDH9A1, ARHGAP32, L1CAM, EFNB2, RXFP4, PRKACG, LRP8, NXPH1, CASKIN1, CYFIP1, TAP1, NOS1AP, GOLPH3, HDAC9, RTN4R, EPHB1, NQO2, NIPA1, SERPINA1, IL10RA, IL1B, ZNF395, NR2F6, PPP2R2A, TGIF1, RET, HDAC10, AMBRA1, RUNX1, GLI2, SSTR5, PLAA, HTR1B, SLC6A11, PSAP, ABCC6, NOS3, CDH2, MYO18B, EPHX2, CHST1, CPLX4, VDAC1, CAT, BICD2, HSD11B1, GJA8, CSMD2, USHBP1, NR2E1, SAT1, SLC19A1, CCKAR, HMX3, TLR9, DNMT3B, GRM6, GCLC, MET, PPP3R1, RGS8, MYLIP, FABP5, F5, GRIK1, GABRA1, GHRL, PON1, NET1, GRM2, IL18RAP, NEGR1, MBD1, OMG, ADAMTSL3, PIAS2, MAPT, OR2K2, CCL2, TSPAN7, INPP4B, EMX2, CPLX2, HPS4, GAL, S100B, IL1A, CTNNB1, SCN1A, OPRD1, GRIN3B, BTN3A2, MPP2, ZFR2, HOMER1, LASP1, TSC1, SLC12A5, CNR2, ATF5, MCPH1, CRP, PIP5K1B, SFN, COL8A1, CRIPT, ITGB3, CTXN3, CADM3, ADAMTS4, ACE, FBXO16, TGFB1, SEMA3D, YWHAZ, RYR3, ASAH1, HTR3B, LSM1, KCNH5, XK, GABRA3, ALDH5A1, GRIK3, NDUFAB1, RANBP1, GABRR2, ALK, SIPA1L1, DLX1, HMG20A, FARS2, PARD3, HIPK3, APOD, IL1RAPL1, TNXB, NCAM1, GLUD2, MPP3, MBD2, TAS2R38, ITIH1, MATK, SLC6A3, VAMP2, NTSR1, BABAM1, PARL, AKT2, CYP2C19, CBS, GALR1, ACSM1, PTPRG, GMPS, DLGAP1, TAAR6, DDX42, SCARA5, ARVCF, GABRA2, TP53, ADRA2A, PER3, ADM, ADGRA3, POMC, SLC24A5, TGFBR2, GRIN2B, CTNND2, INSIG2, MTHFR, PAK5, RETREG2, SLC35B4, BRD1, HRH1, PRKAG3, LRRC7, SLC17A1, PIP4K2A, ZFPM2, ZNF202, ENO2, DGKZ, SEMA5A, YWHAE, MTNR1A, PNPLA8, LMX1A, CYBA, CHST10, NFIL3, RENBP, TCF4, GRM4, KIF5C, RNF5, DRD4, NUMBL, PPARA, NECTIN3, ESR2, ZBED4, PTK2, IMPA2, CTCF, ATP1A1, IFNG, H2AC11, BTBD9, EBF1, ANXA5, MPZ, AR, NCDN, ASTN2, BCAN, PRSS16, PTPN21, APOL5, NDUFS7, IL3RA, POM121L2, LIN7A, HTR7, FZD3, ADCY9, MLEC, GATA2, PRKG1, MMP3, GPC1, ERBIN, PDE4A, KCNH1, GLUD1, PTGR3, DAB2, DMD, PGP, MC3R, MACF1, UGT1A4, PPP1R1B, FCRL3, PSEN2, CALY, RACK1, PMCH, AP3M2, PAK3, PTPRZ1, SEMA3A, NPY, SLC6A4, AKAP13, CMYA5, ENDOV, CACNG5, ARHGAP18, SRR, TRPM2, IL2RB, RELA, UPP2, FADS2, KLK8, SLC39A8, IMPDH2, GIPR, SPON1, PITX3, HOXA1, PDGFB, SLC22A4, PTCHD1, CERKL, HTR6, ITGB1, DNAJA2, COG7, SYNDIG1, MAGEL2, TPH2, SYN1, EPO, PLEKHA6, GRIP1, HMGXB4, ITGB8, SLC7A4, SYNE1, APPL1, FGF2, HAPLN2, ACLY, IRS1, SDC3, VDR, ST8SIA2, NOS1, RIPK4, SLC6A9, TLR4, PDYN, IL12RB1, RXRA, FABP3, MDK, ME2, CSMD1, NLGN1, GRK3, CYP2C9, PRKCA, B3GAT2, MST1R, ST3GAL1, FGFR1, RGS5, EML5, GRM3, MC2R, C4BPA, NRG2, YWHAG, SIRT1, HSPA1B, RARG, RXFP3, ALDH1A3, HHAT, LMOD2, NRN1, FEZ1, CEACAM6, FMR1, ADAM28, PINK1, FADS1, JARID2, PPP3CA, DROSHA, CDH12, PI4K2B, AGRP, PTPRA, SDCCAG8, UNC5C, XBP1, SCARA3, CHMP1B, PLCB4, HTR3E, IGLL1, SEMA6A, GRID1, DOCK1, DLG3, RSRC1, CHI3L1, TRIM10, GPRIN2, TBXAS1, COX18, DGKI, CYP17A1, ADAMTS16, NEO1, PCLO, PKIA, OXT, APOE, NEFM, ATXN1, PIWIL2, EIF4ENIF1, PALB2, TAOK2, GSTA1, NLGN4Y, TRIM26, HLA-E, ABCA13, TOMM40, ITPR1, ATP2B1, NRCAM, BDNF, NLGN4X, KCNJ3, SORCS3, FAAH, BCL9, HFE, SLC26A6, ELOVL2, MSS51, NT5C2, STMN1, GJB6, PCDH7, WDR1, CAPN10, HTR3A, NTRK3, NPPC, NDEL1, ADH4, YWHAB, EIF3H, QKI, SLC17A6, SNPH, SHISA5, RGS2, SYT11, VAMP1, GABARAP, SYT4, HRH4, CHRM4, FNIP1, ADCY2, SDC1, RGS4, GABRP, DNMT3A, RHD, PPT1, GPR88, HDAC11, MTR, MPC2, FRK, CHRM1, HNMT, NRP1, SELENBP1, RGS10, SLC25A12, IRS4, ALDH1A1, DBH, OLIG2, SMPD1, HSD11B2, HTRA1, HTR1E, CSF2RA, SLC1A4, PIK3C2G, TRH, SDCBP2, DAOA, MAGI1, FASN, ABCA7, PHOX2B, ST6GAL2, PLA2G2A, ZKSCAN4, HCRT, HOMER3, FXYD6, ZBTB42, ZNF385D, GABRR1, GPX3, HTT, DLX2, KALRN, GPR78, C9orf72, RXRG, MLC1, ALDOA, AHI1, HLA-A, FGFR2, MAOA, WNT2, GLS, SYN2, MPO, PCNT, SRD5A2, DDR2, HRH3, MTRR, STX1A, LRRTM4, PEA15, MYH9, IL12A, CALM1, ADCY1, NRG1, HDAC2, H2BC11, TH, ATF2, GSK3A, CYP3A7, MYO9B, NOTCH2, SYN3, OTX2, PRKCE, CCK, IL5, ACVR1, PAG1, EHMT1, SHANK2, PHF2, HCRTR1, RYR2, APOB, DDC, SLC17A7, KCNQ5, LYRM4, TXNDC5, ARHGAP4, TUBA8, TBC1D1, LEP, MTHFD1, HLA-DRB3, GSS, FOXP2, GRIA3, DHFR, ZNF184, GDNF, NELFCD, NQO1, MCTP2, EIF3D, LIFR, ARRB2, DLG5, KCNMA1, NLGN2, VIP, CDC25A, TAL1, SLC6A13, DRD2, HS3ST5, TRIB3, PLXNB1, RGS12, CHRNB4, TUBGCP6, ST7, NETO1, PTGS2, CAMKK2, SEMA3B, IL12B, GPHN, RBM20, C1QTNF3, DCLK1, GRIN2C, CYP2D6, TSPAN8, NCAN, SLC1A5, ST8SIA4, ERBB4, APOL6, AP3D1, BMAL1, IL10, ARCN1, VCAN, XKR4, BTG2, BSN, ATP1A2, CORT, ADRA1A, NOS2, ROBO1, GFRA3, FXN, CNR1, RAPGEF6, CRHR2, SMAD4, ATP1A3, STX7, TJP1, ABCC1, KIF2A, SOX10, MAP1B, CYP2E1, SLC22A23, DYM, NFASC, ADAMTS12, ACKR1, FOLH1, TACR1, CREBBP, PLP1, ST18, GJA1, OTX1, DRD5, HLA-DMB, GRIA1, GRM8, GSTO1, FTO, OPCML, NECTIN1, PLA2G4A, GSTP1, CCDC25, HTR2B, LRP2BP, NIPA2, SETD1A, SCGB1A1, GAP43, EIF4G3, CFB, NRXN1, MAPK14, CNTN6, CAMKV, CASK, AUTS2, SP8, SMG6, CHST2, AXIN1, HDAC3, ATM, SLC1A2, EHMT2, ASPM, FZD9, AGXT2, DST, PRDM2, SOD1, HSPA5, GRIK2, NRXN2, SPTB, SLC17A3, HSPA1L, KCNJ6, PLA2G4C, P2RX7, VAV3, APBA1, NTRK1, WIF1, SIRT5, TOM1, PNOC, MED12, PRND, GRIN3A, CABIN1, SH3PXD2A, PKNOX2, SLC25A27, GYS2, RREB1, DNAAF4, PDLIM5, CAPRIN1, ADCYAP1, NPSR1, TDO2, ROCK1, IL2, FKBP5, SMARCC1, PTPRO, IMMP2L, EXOSC3, THBS1, HTR4, PGBD1, SLC6A2, SMARCA2, ARL5B, PPP3R2, CYP1A2, GNB1L, MED15, ADORA1, BCHE, IFT54, CCDC68, MITF, TNF, PPARG, CNTN4, RASD2, PRKAA2, SDK1, GABRB2, DGCR8, HLA-DPA1, KCNH2, DUSP6, GRIN1, OR14L1, HTR2C, GABRB1, DOCK4, LGI1, DLGAP4, AMT, TNFRSF1A, SP4, SNX29, NR3C2, ACHE, GRIA4, TNIK, HMGA2, TIMP4, MYO16, PPP3CB, MFAP3, AVPR1B, PPARGC1A, LAMB2, SHANK3, GSTM1, PLA2G6, RAB3A, TACR3, ADAMTS1, AGT, APOL2, NXPH4, PCDH12, GPC6, SCN8A, SIM1, LIN7C, IL18BP, GTF2I, CLEC19A, NEFH, SIRPB1, APOA5, NCOA7, SLC18A1, POU3F2, NOTCH1, ADRB1, PTK2B, DPP6, CIT, TRIM35, TPH1, ALDH3A1, PLCG2, MAPK8IP1, ATF7IP2, ACACA, VDAC2, CLSTN2, DRP2, AGER, PRNP, FLNB, RORB, SPRY4, CELSR1, DICER1, SLC26A9, ARID5B, CDKN2A, UFD1, STMN4, GPX1, TFIP11, DOC2A, DMRT1, SYNGAP1, GAD2, CDH13, SLC12A6, CLOCK, ADCY3, SRC, SV2A, TAC1, TCF7L2, EGF, MTIF2, EPHA6, DISC1, SELE, USP4, MAP3K3, CHRFAM7A, IL6, SLC1A3, BIK, PRSS35, DDX6, LMX1B, SLC6A20, ABCA1, IL19, SYT2, YWHAQ, CADM1, PDE4B, CDH10, C1QB, H1-5, SORL1, RTN4, NCKAP5, SETD2, PRKAB1, HNF4A, DGCR2, GABRG1, FMO3, AKR1D1, GAD1, SLC4A4, CNTN2, IL3, ALDH3B1, PAH, WNT1, GABRB3, CNPPD1, NFKBIL1, NRAP, NPAS2, CAD, ACVR1B, CYP3A43, PDZD2, SLC2A9, PCM1, ZDHHC8, DPP10, ANKK1, ATXN7, UHMK1, NDST3, AP3B1, RXRB, TBCA, ADGRV1, BAP1, TRIM9, TSPO, LMO1, SEMA6B, NOTCH4, LEPR, PAWR, PLA2G7, TCP1, DLGAP3, FSTL1, GABRA4, KIF3A, PCDHA1, KCNJ10, TBX1, NXPH3, CD48, FOXQ1, DUSP1, PDGFRB, ATN1, CPS1, B3GALT5, SPARCL1, CAMK2B, COL7A1, SLC1A6, SLC22A3, NRGN, CALCA, IPO5, CSNK1E, GRK6, MACROD2, OPRM1, APOL1, GABRD, NR1D1, SLC1A1, EGR1, GRM1, CLU, GABRG3, NUBPL, ITGA3, PNMA2, SNCA, FIGN, CAMTA1, ADA, NKAPL, GRB10, DLG4, ABCB4, NDE1, UCP2, NOTCH3, UGT1A1, B3GNT7, AGO1, CLDN5, LRRTM2, STON2, GPR85, EBF2, MEIS2, TRIM40, MYH13, ZNF365, UBE2D1, BCL11A, GRM7, MCHR2, CUX1, DTNBP1, ADH5, RCAN1, CLDN11, CHRNB2, IGF2R, PTGDS, GRM5, CDH1, PAK2, GNL3, EGR3, TAPBP, CHST8, BTN3A1, TIMELESS, CYP3A5, NEK4, GULP1, KCNQ2, CHRM5, SYT1, PAFAH1B1, SOX5, DAO, ACADSB, MGLL, NECTIN2, HABP2, CSNK1D, RELL2, SYP, NTF3, MC4R, HSPA8, LIPF, ALDH1A2, MSRA, NUGGC, FGF1, CNP, ATXN2L, SDCBP, SCT, DAG1, SREBF2, ALOX12, SLAMF1, BNIP3L, ERBB3, HSD3B1, GLS2, VGF, PLA2G4B, HSP90B1, FN1, SYNJ1, ADAM15, EGR4, GPM6A, KREMEN1, OXTR, FABP7, CHRM3, RASGRF2, CHAT, DMPK, IL9, LMOD1, MAP4, CYP26B1, PLAT, IGFBP3, OLR1, RELN, FAT1, LTA, TTR, PRKAG2, CSNK2A1, PSEN1, PDE7B, HLA-DQA1, ZNF804A, IL4R, GPR17, FAS, HTR1F, VRK2, NTNG1, AP3B2, NNMT, RNF144A, SLC7A10, GRPR, PDZK1, MBP, FBP1, AS3MT, PRKAB2, SYNGR1, WHR1, APOC3, KCNQ1, HCRTR2, GRB2, FHOD3, ADRB3, LRRK2, CYP26C1, MAP6, HTR3C, PDE10A, FAH, COL4A4, MRTFA, MPZL1, PRL, SV2C, GALC, FYN, UTRN, ALDH2, PICK1, CAPN14, FBN1, CPLX1, RDH8, USP46, PTGER4, SLC25A14, ITGA8, TUBA1A, HLA-B, SLC30A8, PVR, ANXA7, PPA2, PLCD1, CSF2RB, AQP4, HTR2A, CHGB, HTR1A, ARID4B, RTKN2, NR4A1, SLC6A5, PADI2, ANK3, RPH3A, CYP3A4, HSPG2, VLDLR, SOD2, GEMIN4, UBE2A, GSTT1, BHLHE41, HS3ST2, HLA-DOA, ADAM22, CPLX3, CACNG2, LMAN2L, DNMT3L, INSIG1, UGT2B10, RANBP9, HDC, NPTX1, XPNPEP1, SGCE, CCR5, PLA2G4D, IFNL3, ADH6, CTLA4, LRRTM3, PRODH, SDC2, NEDD4, FBXO45, PI4KA, ADIPOQ, TAP2, EHF, LRRTM1, HLA-DRB1, IGF2BP2, IL21, ATP2B2, RNF213, ICAM1, KLF13, NPAS3, TDP2

Column: pone.0157937.s007.xlsx-Supp_tableA_csv-Unnamed_27
Genes (525): PGLYRP4, HEBP1, PKIB, P2RX7, CYP1A1, FGB, DAGLB, GATA6, NOS2, ELF1, GRB2, MT2A, PLA2G7, MACROD2, NLRP10, PTGS1, HMGCS2, CALCOCO2, CLEC1B, AMD1, COL5A1, NOS1, MAP3K1, CCL3L1, SLC7A9, CFTR, VTCN1, IL4R, VIM, GJA1, TRAF6, CEACAM6, LBP, NT5DC1, C2, ETFDH, OPLAH, SLC7A13, UGT1A7, HNF4G, MMP13, HACE1, NOS3, AHR, IL13, IL1RN, RPF2, CCDC122, DCTN5, IMPDH2, BSCL2, DAO, DSE, NICN1, AGMAT, COMT, AIF1, MT3, CDH3, RAF1, MADCAM1, C10orf67, CXCR2, LIN28B, ENPEP, AGR2, PDCD1, KRT8, IL1RAP, TDRD9, MAOA, MFN2, TRAF1, METTL4, JUN, NLRP7, ANKRD55, MAP3K7, PMP22, MAPK14, CXCL5, MMP1, SMPDL3A, ITGB6, PREP, LCE3B, SLC22A1, ITGAM, HJV, B4GALT1, KLRC4, XIAP, CIBAR2, HORMAD2, TIMP4, KIF1B, CCL24, SLC6A4, CPEB4, IKZF1, KIR2DS2, MMP3, NLRP14, PDXDC1, TNIP1, CLEC10A, ARPC2, GRIK2, NUS1, SELL, NLRP11, PBX2, FLG, DRD4, PTPRD, UGT1A1, CX3CR1, AMT, CTLA4, GMPPB, FAM184A, ARMC2, HLA-DRB1, AFG1L, BRWD1, RARRES2, ITGAL, CTSH, CADM2, PGLYRP3, IRF8, MTRES1, NSF, MLH1, ST8SIA4, CFHR1, HLA-DPA1, IL2RB, C3, HTR1A, ARFRP1, SELE, REL, COX11, KIF5A, IL5, AGT, SCD, APOE, HNMT, IFNGR2, DEFA5, RAVER2, SMAD2, FIS1, SCML4, SPP1, CCL5, CFH, IRAK4, CIITA, CADM1, HLA-DRB4, FUT3, DRD2, DIO1, BCL3, NR2E1, PLA2G2E, HTR2A, IL16, NLRP8, NPS, TREM1, FAM135A, PDSS2, CYBB, PTPN11, POPDC3, RPL7, MMP8, DAP, SLC25A15, NOTCH4, VEGFA, ERBB3, MT1E, CCL18, EIF4H, CSF1R, TTC7A, PRODH, KLKB1, ABLIM1, YDJC, ATG10, GALNT2, NT5E, PPP2R5E, IL22, NQO1, MMD2, MICA, CYBA, HAPLN1, ERAP1, M1AP, ACADS, FNBP1L, RFC1, RAB7A, AMIGO3, TSPAN8, USP25, LPL, GLS2, ZAP70, AOX1, CYP3A4, HEATR3, HSPB1, AOC1, ARID1B, NKAP, HCN2, EFEMP1, SLC2A9, KIR2DL3, IL6, IL1R2, KIR2DL2, ACADM, LAMB1, MTHFR, CUX2, APEH, RAC2, MICAL1, IL12RB1, BRD7, MCM9, GSDMA, INPP5B, ABCC4, ARPC1A, EGR2, MASP2, IHH, HSPA1L, CLEC16A, SESN1, RNPEPL1, PRG2, CXCL12, STAT5A, CYP2A6, IVD, NRAP, CXCL11, PHF11, ABCF2, ZNF266, CPS1, MDM2, SLCO1B1, MORC4, AKR1C1, C5, CD207, CCND1, CCL21, ZBTB38, IL11, MGAT3, CCDC91, NFATC2, CEP85L, MAPT, SEPHS1, CYP27B1, LMAN1, DRD3, SPTLC1, ASCC3, MT1X, NTRK1, HHIP, PON2, GPR6, TNRC6C, MYD88, CXCL8, APEX1, TAB2, OPRM1, MT1M, NR1H2, TCF7L2, TSBP1, NFE2L2, GNE, CEP63, IL6ST, HPS5, SURF1, MT1B, CCL11, DBP, BEND3, GRM8, PRG3, SEPSECS, RSPH6A, SOD2, NLRP4, IL19, PTPN6, HSPA1B, HTATIP2, TNFRSF17, ERAP2, XBP1, WNK1, GTF2E2, H1-3, CDK11A, IL20, USP4, MT1A, ALOX5, CD300LF, SLC12A6, SLC6A3, QRSL1, MYDGF, PRRC2A, ARHGAP9, CETP, DNMT3A, ZPBP, IMPDH1, SPINK5, POFUT2, ALPL, CCR2, MEP1A, TRPV4, DOCK3, RMI2, TAB1, MT1H, FUT8, OTUD3, EXOC2, CDHR4, MMP10, ILRUN, FADS1, CCN2, IL1A, NUDT15, TTN, NFKBIL1, OSTM1, SLCO6A1, BANK1, SPTLC2, FKBP5, ACKR1, CLEC4A, JAKMIP1, GTF3C6, ZPBP2, PHGDH, NLRP2, NGF, LCE3C, TRPM2, NCF2, CXCL9, S100Z, SLC26A3, FAS, EDIL3, KRAS, OR2B11, CNR1, PGLYRP2, KLHDC1, PADI4, CLEC7A, MMP14, TRPM8, MAN1A1, CENPW, RFX6, CXCR4, FCER1A, SLC16A10, ADRA2A, AGER, PSMD3, CXCR1, ECM1, PDPR, CYP24A1, MVK, CEP72, RHOA, ATXN2L, MT1F, NDUFAB1, MMP12, IGSF6, TLE1, IL4, TRPA1, PON1, DAG1, OS9, REV3L, TRDN, RXRA, FCGR3B, CDK6, NR2F2, THSD7A, LACTB, NLRP13, ZFAND6, DMBT1, NOX3, IRAK1, FOS, LSP1, MPZ, IRAK3, RPLP0, NLRP5, IL7R, NPSR1, COL1A1, MARCKS, SCUBE3, CAVIN1, CLIC1, ZFAT, CALHM6, TRPV1, PARD3, PRDX5, SYMPK, APOB, PALB2, OR5V1, CXCL16, MOCOS, CPAMD8, KCNN4, MMP2, ST6GAL1, DENND1B, IFITM3, IL1B, TF, IL23A, CLDN4, MLX, SLC16A9, ADAM17, RNF123, NCF1, FSTL5, SLCO3A1, ZNF678, DCBLD1, WBP4, ZPLD1, EPX, HPRT1, BAZ1A, PPARGC1A, NLRP9, NLRP6, GYPA, ADAM33, FRK, PPIL6, FBXO38, ROS1, IL10RB, DLD, GPX1, ZDHHC1, PSORS1C1, LAG3, PTPRC, SMARCB1, DNMT1, CD24, MOK, CYP7A1, LAMA4, DCC, HSF2, CYP27A1, CCL3, MT1G, CFHR3, STAT5B, DRD1, HLA-G, SPAG17, MUTYH, SLC15A1, ANO6, ARMS2, AARD, GPSM3, HDAC2, RAB32, BACH2, PPP3R2, UCP2, SMARCD3

Column: pone.0157937.s007.xlsx-Supp_tableA_csv-Unnamed_28
Genes (1524): IL1RAPL1, PENK, ADGRB2, VDAC2, CRIPT, PRSS16, SCT, CCND2, HHAT, IL3, PLAT, GPC6, PER3, RXRA, DKK4, ACOX3, CYLC2, PLCE1, PCDH7, HDAC4, DISC1, PRKG1, TNFSF4, DSP, SLC29A1, MTR, GALR1, LRRTM4, SIRT1, RNF213, CAMK4, CHRM5, SLC1A2, MAPK8IP2, ZBED4, DOC2A, GYS2, SUCLG2, INSIG2, MTHFD1, PEMT, FAM3D, ADM, VLDLR, RACK1, PIK3CA, GPR156, PITX2, CAMK2A, NPPB, LUC7L3, ADGRA3, FSTL1, P2RY11, COL7A1, RARB, CACNG5, TUBGCP5, RCAN1, NEDD4, TDP2, ROBO1, EHD3, TEAD1, RXFP3, PLA2G4C, YWHAG, LTA, HTR1A, TUBB, UGT1A1, NTSR1, XRCC1, FREM3, ALDH2, MYO18B, ADH5, PLD2, SLC28A2, HDC, NOS1, ADRB3, EDNRA, GRIN3A, CDH13, ABCC9, SLC29A3, KCNH5, TRANK1, PMCH, NOTCH1, DYM, IL1R1, BRD1, CCDC60, PITX3, CCR3, CHRM4, ADCY1, POU3F2, HSP90B1, TENT5A, TEF, ZFHX3, COP1, FBXO45, GPR50, HLA-DQA1, MPZ, GATA2, AHR, PHLPP1, PSAP, SLC6A9, DMD, CHRM3, ASAH1, RAD1, CCDC68, ADAM29, ANXA5, GPM6A, GRK6, ABCC1, SEMA3A, SORCS1, KLF5, CSPG5, ADORA1, NETO1, MITF, CDC42SE2, TBXT, ABCC6, TBX5, PTPRD, NPY1R, TPH1, SLC25A12, GDF2, HLA-DOA, HMG20A, CYBA, TRPM1, ARHGAP18, PRKAA2, GAP43, HAPSTR1, LPL, NRN1, MDM2, PLA2G1B, MAPK3, PTH, ADA, PPP2CA, DLX2, SLC18A1, ROCK1, ASTN1, SLC26A6, STX1A, WDR1, NIPA2, HLA-DQA2, PLEKHA6, SLC12A5, ESR2, CASP8, HLA-DRB3, PRKAG3, SRA1, KNTC1, AXIN1, MAGI1, NELFCD, FADS1, HTR5A, CD48, PNPLA8, SLC29A4, TGFB1, SLC35B4, XRCC4, B3GAT2, CRHBP, HTT, IGF2, GRM6, HOMER3, EPS8, LEP, POM121L2, GRM5, EPHB1, ROBO2, SDC3, TSC1, CFAP43, FTO, TGFBR1, GABBR2, CADM1, LASP1, EPOR, CYP2D6, STMN4, CLU, HLA-E, GABRA5, TEC, TNF, SP100, CYP1A2, EIF4G3, ADH1C, ADAMTSL3, SLC17A1, HTR3B, ZNF385D, IL12RB1, APOA5, ARID4B, C1QTNF3, ADGRG6, NPS, SLC25A14, CSNK2A1, APOD, GMPS, PARD3B, KCNN3, B3GAT1, NUDT6, ACACA, NR2F6, LYRM4, PARD3, EXOSC3, AVP, PER2, BICD2, ACSL4, ST3GAL1, HIF1A, ATP1B1, THBS1, SHISA5, DLGAP4, FOXO3, AGER, RSRC1, PPP3R2, HNF4A, NRXN3, PHGDH, SFN, IGF1, SPRED2, APOE, KIF2A, TOM1, CYBB, LRRTM2, NEK6, ITGA8, COMT, EHMT2, IL18RAP, ARNT, DDR1, DLGAP2, ESCO2, CIT, PLCB2, CAMTA1, HTR2A, NPAS2, MST1R, PDZD2, SLC30A3, APOL4, ITGA4, PLA2G6, IGF2R, CTNND1, NFKBIL1, GNPAT, GEMIN4, NEUROD2, RANBP1, TNFAIP3, CDH2, GDNF, IGFBP3, HTRA1, KCNJ3, RBM20, DNMT3L, QKI, HOMER1, NXPH3, FLRT2, CHST1, PLCG1, HRH2, PTCH1, HLA-DPA1, ZNF365, PGP, MC3R, RASD2, EGR1, FAS, NNMT, YWHAB, PER1, HCRTR1, HLA-DPB1, UBXN2B, TGFBR2, L1CAM, KIAA0319, PAICS, TIMP4, GRID2, PSMD9, TRAF6, GABRA4, MYT1L, BIK, IL21, SLC18A3, TRA, ADGRB3, SHANK1, UTRN, BNIP3L, PSEN1, TBXAS1, SLC12A6, PADI4, POMC, NTAN1, CCKBR, CRHR1, SERPINA1, COL8A1, WNT7A, NDUFS1, EDNRB, SLC17A6, FGFR3, NEGR1, FABP5, ATP2B1, NEFM, NXPH1, TRIM15, DGKH, UBC, PLEK, PIK3CG, NFAT5, LMO1, AKAP9, DDX6, RYR2, GULP1, KCNH1, DNMT3A, EIF3H, KCNMA1, APBA1, MAGI2, BMP2, VAV3, CHAT, LIFR, ELMOD1, PTGER4, TH, SCN1A, SIGMAR1, NOS3, ENDOV, LRRC7, MCL1, LDHA, PEA15, MS4A3, ITGB8, PLP1, LAMB2, ABAT, CCN4, NIPA1, GRK5, PTPRA, CTSD, TAS2R38, ASIC2, IMPA2, SEMA3D, FABP3, PRSS35, CCL2, PNMT, DET1, STAP2, IL18BP, PTK2B, CHST2, RIPK4, AP3M2, DDR2, PLCD1, ADCY2, NLGN1, SLC30A8, IRS4, MMP16, SH3PXD2A, OR52D1, EGF, TBP, GAB1, MC2R, XKR4, CHGB, DAD1, GABRP, UCP3, PPARG, RNF5, NLGN4Y, CAPN10, NR1I3, TCP1, SEMA3B, LRRTM3, SGCE, BCL11A, RGS5, GPR17, HDAC9, CRHR2, ACAN, NOS2, PLA2G2A, NDUFB6, GRM4, MATK, CDKN2A, GH1, NEK4, SLC6A5, ABCB1, COL21A1, ADAM15, PNPLA3, MAP2K5, RIT2, ADAM10, HFE, RIF1, TRIM40, ABCB4, ADAM22, SEZ6L, ITGAV, LRRK2, PLCXD2, PSMD4, ABCA1, LMAN2L, ITGB1, DAG1, PTGFRN, CARTPT, WIF1, IL2, GALC, UNC5C, ELAVL2, GRM3, UGDH, HSD17B12, PAPPA, AGO1, RIMS1, CPLX1, PTEN, ADH7, DNMT1, ATF7IP2, CFB, NGF, NPY, PDGFRB, MEIS1, LIN7B, NETO2, PKP1, SMARCC1, EGR4, PSEN2, APPL1, PDE4A, NRG1, GABRA3, NFASC, ZFPM2, ATP1A1, MCHR2, SAT1, CADM3, PCDH12, CGRRF1, HMX3, HSD17B3, BMAL2, NFATC2, NTRK1, MAOB, CHRNB3, PPP3CA, PKNOX2, BLOC1S5, CD14, ADORA2A, SLC17A3, GAS2L1, DAB1, GJB6, XK, BTBD9, CCK, MSRA, ADAM28, CWF19L2, BSN, GPR78, GDF7, ACKR1, BHLHE40, DRD3, INSIG1, PCK1, GRB2, GTF2H1, MAP1B, GRK3, NT5C1B, NRG2, EDN2, APBA3, BTN3A1, GABRB3, MPC1, YWHAQ, CREM, NFKB2, ARRB2, ADCY9, ALDH5A1, CNPPD1, CEACAM6, PKIA, PRNP, NR2E1, MSS51, ZEB1, NT5E, ZBTB42, PTTG1, SLC29A2, DKK1, PRKAB2, LGI1, ALDOA, AKT2, SEMA5A, MLEC, SDC1, DUSP6, FBXO16, ST8SIA4, NLGN4X, ITGA3, NRCAM, ADRA2B, SLC17A7, TGM2, PRLR, C1QB, IGFBP1, ADH6, CTXN3, MBD1, AHRR, CTNNB1, RHOA, APOL5, KALRN, PDE10A, PPP3CB, MGLL, CPAP, HOXA1, UBE2A, DEGS2, RXRB, CYP17A1, RARG, GPR88, HTR3D, TRH, GABRR2, ADH1A, PTPRF, STK17A, VWF, ARL5B, TRIM26, CYP26A1, AVPR1A, SLC25A27, PRKN, STAC, SLC22A23, SIM1, CSMD2, CSNK1E, MAPK14, DLGAP3, ALDH1A2, NOS1AP, GSTO1, ADH1B, FZD9, RLN1, CYP2A6, SOX5, STAB1, NPTX1, CDC25A, PRKAR2A, CALM1, PDCD10, NTS, ARHGEF10, MYH9, OCA2, PAG1, PRKD1, CLEC19A, GLO1, FRK, DRD4, NET1, SMARCA2, RAPGEF6, AKR1C2, TRPM2, TAP1, MEGF10, FFAR4, DBP, CHST10, NQO2, RUNX3, KREMEN1, MYH11, SOD1, OMG, CERKL, ACSM1, LRP2BP, FTMT, MCPH1, SLC6A11, KCNQ1, AKAP1, MSX1, MMP2, GPRIN2, COX18, PPARD, GPHN, SRC, GNL3, FGFBP1, SLC24A5, GHRL, CAMKV, ANXA7, FGFR2, FABP4, ORC5, IL10RB, IL4R, RREB1, DGKB, CHGA, AUTS2, MPP3, HSPA8, PPARGC1B, HTR1B, KCNH2, HLA-C, SYP, SCN2A, RARA, ALDH3B1, MPO, LMX1A, GPR6, FGF2, ARHGAP4, EFNB2, PRKAG1, PAK3, INS, DOCK1, APBA2, ZNF184, DOCK4, IL17A, SLC22A3, MYO5B, ABCA7, HTR3A, NDST3, MAP6, FIGN, CORT, LIN7A, HTR3E, TNXB, NRP1, CYP2E1, COL4A4, PTGER3, TACR3, VGF, RORB, PTPRZ1, ALOX5, HLA-B, GALR3, IL6R, CDKN2C, PLAA, ADAMTS1, FHOD3, SLC6A4, SDC2, ST18, COG7, MYO16, BDKRB2, MYO9B, VSNL1, NPTN, HTR3C, RXFP4, SLC6A3, OR2K2, BABAM1, GRIN3B, SYT11, NTF3, NECTIN3, FAH, NEUROD1, ICAM1, MAGEL2, TRIM35, CGNL1, IK, SLC22A4, SDK1, NPR3, DGCR8, CYP3A43, BAP1, ADAMTS12, SRD5A1, HDAC2, CHKB, PRL, PDE7B, ATAT1, CABIN1, MPP2, TAC1, AKAP6, LMOD1, ST6GAL2, ATF2, NFKB1, MAP1A, BCAP29, HSD11B2, CYP3A7, ACTN2, PTGS1, ALDH3A1, DLG3, MC4R, GLUD1, CAMK2G, ABCA13, TEAD4, CTF1, SPTB, SLCO3A1, IL1R2, SDCCAG8, MYH10, CHMP1B, INPP4B, SDCBP, SLC6A13, LMOD2, PRKAR2B, AKR1D1, APOB, RORA, EPHX2, ZNF480, SULF1, FCGR1A, CCR5, CAPN14, KCNJ10, SDCBP2, DUSP1, PRKAA1, CXCL8, CIITA, DPP10, ATP1A2, ECE1, PICK1, PARK7, TP53RK, HINT1, TAPBP, ADAMTS4, SREBF1, RGS8, OR10K1, SNCA, AS3MT, TUBA1A, CCDC88A, HLA-DQB1, HACD2, MYLIP, ASCL1, OR52B4, EDN1, MAPK1, TXNDC5, TSPAN18, HCRT, RDH8, SLC28A1, TENM4, HDAC3, BRAP, PLA2G4B, SMG6, OR10T2, SIPA1L1, DST, GOLPH3, NPPA, KIF3A, MYH13, PTGDR, MLC1, ENPP1, CRP, EPHA6, VPS45, NLGN2, ACLY, TRPS1, GSTZ1, GPX3, VCAN, EDN3, NCOA7, HIPK3, CCDC25, USHBP1, GABRG1, CCKAR, NCAM2, NR1D1, FN1, PPP3R1, SYNDIG1, ELOVL2, ASMT, ATXN2, OR52E6, PPT1, LMOD3, ATP2B2, UPP2, OR8S1, IL18, PPP2R2A, NOTCH2, MC5R, TRIB3, GAL, TNFSF14, SIRPB1, SLC39A9, GRPR, CYP2B6, FXN, RANGAP1, GRIA3, OLR1, CLOCK, SEMA6B, HMGXB4, PTGDS, BCL2L14, FGF1, NECTIN1, MX2, PTPRO, PRKAB1, SEMA6A, TRIM10, HPS4, PON1, CPT1B, PTPRU, LEPR, AMT, MEIS2, ITPR1, ERBIN, FNIP1, HTR2C, IL1B, DICER1, RNF144A, HRH4, TNFRSF1B, IL13, FMO3, APP, AP3B2, CHST8, SLIT3, IMMP2L, NCDN, SETD2, IDO1, VIP, GJA1, DMRT1, AP3M1, SCARA5, UCP2, MCTP2, SDHB, LRP8, PDYN, KIF5C, PRDM2, CTLA4, EN1, ZBTB20, CASKIN1, CHRNB4, NPR2, PPARGC1A, YWHAZ, LMX1B, PNPO, SCARA3, TAL1, IL5, SV2C, AQP4, C1QA, MMP3, PTPN21, BAAT, SGIP1, GIPR, MAPKAPK3, SELE, GSTT2, CSNK1D, GRM2, DRD1, PTPN5, H2BC11, MAOA, MDK, ADCY8, NECTIN2, NRAP, AR, VPS13A, PADI2, ARHGEF19, PAFAH1B1, ADGRL3, VEGFA, TIMP3, DYNC1H1, KCNE1, PAX7, DHFR, EIF3D, NEO1, LIF, SCP2, CPVL, BRCA2, RGS16, MDM4, STXBP1, IRS1, RPH3A, USP4, TRIB1, NCOR2, DLG2, KLF13, DMPK, BCAN, NDN, GNB3, GABRD, S100A2, GAS2, ZNF395, LRP1, CHRNB2, RASGRF2, SREBF2, EHF, MIF, PRKAG2, P2RX7, HCRTR2, TTR, NEFH, ENTPD4, TDO2, CNTN4, CCNG2, GABARAP, ZFR2, DAOA, ALDH1A3, SLC6A12, AP3D1, PLCB4, EMX2, CASK, FH, NDUFS7, SYT4, GGT1, LIN7C, HSD3B1, EHMT1, ICOSLG, CRADD, GPC1, PIK3C2G, CD46, CALCA, HTR1F, HAPLN3, PBK, ARCN1, R3HDML, TRB, PVR, IL10, CAMK2B, PLCG2, DCC, FASN, SHANK2, CAT, BMP6, CHI3L1, SLC19A1, DAB2, SRD5A2, SEMA6C, EBF2, VDAC1, AMBRA1, DNAAF4, CNTN1, SHH, PIK3CB, ALS2CL, TMEM245, COL25A1, EPO, CLSTN2, BDKRB1, MAPT, NR3C2, ACVR1, HLA-DRB1, ALDH1A1, SLC23A3, ACE, GRB10, GLS2, CYP26C1, FAN1, ALDH9A1, PPA2, PHOX2B, CEACAM21, GPR176, CAPRIN1, STX7, SCAP, RLN3, GRIK1, TRIM9, SLC39A8, ADGRV1, GIT1, RFFL, WNT2, TRPC3, MTHFR, ASB13, OTX2, TPH2, MET, GPR137B, HSPA5, STMN1, PRKCQ, ARHGEF11, BAG1, JARID2, IL2RB, SLC26A9, PLD1, MACF1, OR6C1, DDX42, CRAT, MAP4, IMPDH2, IFI44L, GAD1, TMEM18, SLC7A4, NEUROG1, FARS2, ATP2B4, TSPAN8, GABRR1, ACACB, CYP2C9, KLF6, EML5, PIP5K1B, BMAL1, IFNW1, RYR3, ADRB2, ASPM, BAG3, TF, TLR5, RET, RENBP, IL33, UQCRC2, HAPLN4, ESR1, TFPI2, FBN1, CRY1, SETD1A, PMP22, FGFR1, LSAMP, SYNJ1, JAG2, PTCHD1, SNX29, ALK, TUBA8, DLX1, SYN1, CD274, ST7, THRB, DPP6, CDH10, RBFOX1, TJP1, NFIL3, IL6, SPRY4, LPAR1, ZNF74, SIRT5, PLA2G4D, C9orf72, TFIP11, HTR2B, XPNPEP1, RGS10, TSPO, ACADSB, CAMKK2, RELA, CCRL2, CRY2, CRH, PINK1, NRXN2, STH, PAK5, UBE3A, OR10Z1, ATXN3, OPN4, ENO2, FOXQ1, HLA-DRB5, CTNND2, ADRB1, ADK, USP46, CPS1, KCNJ11, DRD2, CYP26B1, HLA-DMB, CALY, SORCS3, DROSHA, FMR1, ZNF202, IFNGR1, GADD45A, MAD1L1, HLA-A, PTK2, OPRM1, SV2A, SYNE1, SULT6B1, TSPAN7, AP3B1, PI4K2B, SPON1, ANKK1, NRXN1, TLR4, MAP3K7, RXRG, IL19, LSM1, NUBPL, HNMT, TLR9, STON2, ADSS2, PDGFB, CAD, SYN3, ATN1, GABRB1, TBCA, GSS, ALDH3A2, LRPAP1, DGKZ, WNT1, GLUD2, CNTN2, SLAMF1, NR4A2, AGT, TRAF1, SKOR1, HTR1E, NOTCH3, NCKAP5, TCOF1, GPR85, PCLO, NR4A1, IPO5, VAMP2, GABBR1, DLG5, TRIM69, MEFV, GJA8, CLDN11, ZKSCAN4, GSK3B, CR1, BCHE, ADAMTS16, ACHE, FOLH1, FBP1, UGT2B10, BNIP2, WDR37, AJAP1, ESS2, ADCY3, DAPK1, IGF1R, GRN, TIPIN, GFRA3, NXPH4, POLE, PHF2, IL9, GRM7, SPRED1, TAOK2, GSK3A, ITGB2, NUMB, MBD2, ALOX12, KLK8, NPPC, OXA1L, DGCR6, PRKCE, CDK5RAP1, ATM, CYP3A5, BMP7, NGFR, RUNX1, H2AC11, TIMELESS, DGKI, HDAC10, SSTR5, TACC2, CELF2, NPSR1, AHCY, CORO1A, PIWIL2, CNTN5, TNFRSF1A, PEDS1-UBE2V1, DCLK1, TBC1D1, SLC7A10, SERPINE1, MTNR1A, HAPLN2, IFNL3, PRKCH, ALOX15B, ATP1A3, ARHGAP32, SPARCL1, NXPH2, PCDHA3, HP, TOX3, CACNB2, H1-5, MED15, KCNE2, CSF2RA, AKAP5, MACROD2, HMGA2, PCDHB11, PNMA2, PGR, MTIF2, NTRK2, MBD3, PCSK9, BRCA1, KCNQ2, PLXNB1, RETREG2, NUGGC, FCRL3, HOMER2, CMYA5, OTX1, SELENBP1, NR4A3, MVK, APBB2, CTCF, FABP7, NOVA1, VCAM1, EIF4ENIF1, ADH4, NBEAL2, HS3ST5, CDH1, BCL9, RHD, IGF2BP2, GAD2, ACVR1B, PRKACG, PCDHA1, KCNQ5, MTTP, CELSR1, APOC3, NPR1, SP8, AGXT2, GRIN2A, PDZK1, NCAM1, MTMR12, SLC18A2, PIK3C2A, FAT1, FLNB, OR2S2, CREB1, TNFRSF10A, NOP9, MAP3K3, SLC4A4, HS3ST2, ITGB3, GLI2, MAPK8IP1, BDNF, BTN3A2, AFP, ELP3, MSX2, PTGR3, OGG1, IL1A, SCN8A, HABP2, ADRA1B, WDR11, HSD11B1, GLUL, CREBBP, SCGB1A1, IL4, SCARB1, AGRP, PARL, TNIK, ATXN2L, ZC3H13, TLR2, ADCYAP1, BHLHE41, NUMBL, CAMK1D, TGIF1, MICB, MPZL1, SLC2A4, HRH3, GRP, NHLRC2, IFNG, CYP1A1, LIPF, MTNR1B, GRIK5, GSTA1, HLA-DRB4, IL12A, BTG2, ADIPOQ, IL10RA, ADRA2A, CDKN3, APOL6, MICA, SMPD1, ATXN1, NLGN3, HAPLN1, CXCL16, ATXN7, NR3C1, CNTN6, SLC1A5, IL12B, SDK2

Column: pone.0157937.s007.xlsx-Supp_tableA_csv-Unnamed_29
Genes (70): DRD2, DLGAP3, TPH2, TDO2, SLC6A2, GDNF, HTR2A, CXCL8, PSEN2, FGF10, ISL1, ADRA2A, HCRTR2, HCN1, SLC6A4, PSEN1, DBH, LHX6, IL10, HTR3A, OLIG1, CDH2, MEIS1, SGCE, HTR2C, APP, MRPL3, GSTP1, LHX8, DRD4, NRXN1, SLITRK1, HTR2B, HTR1A, KCNJ5, SKOR1, MOG, CNR1, COMT, NTRK2, TDP1, SLC1A3, ROBO4, IL10RA, MAPT, NTN4, MAP2K5, ROBO3, OLIG2, IL1RN, NTS, HDC, MAOA, XRCC1, GRIN2B, IL1B, IL12B, BTBD9, HTR1B, ITGA1, DRD1, ACP1, TNF, DRD3, COL8A1, PARP1, HLA-DRB1, SLC6A3, DAOA, BDNF
